Source: Rummagene, which extracts columns of genes from supplementary tables. Genes are given as human symbols even where the study used another organism, and not in the table's order.

Genes (6): GAPDH CDK6 CDK4 CDK2 CDK1 MMP13
Column: jvms-82-1209.nxml--Target_gene
Caption: The sequence, amplicon length and accession number for each of primers are indicated in (**Table 1**)  Sequence of primers used to evaluate gene expression in the experimentGAPDHCDK1CDK2CDK4CDK6Collagen Type IIMMP13

Paper: PMC7468060
